Paper: PMC5324566
Source: Rummagene, which extracts columns of genes from supplementary tables. Genes are given as human symbols even where the study used another organism, and not in the table's order.

Column: GCC-56-303-s006.xlsx-filterd-Supplementary_Table_S3_VAFs_calculated_from_ultra-deep_sequencing_for_selected_SNVs_indels; GCC-56-303-s006.xlsx-raw-Supplementary_Table_S3_Contd
Caption: Supporting Information Table 3  Click here for additional data file
Genes (214): MYH7 ASXL1 IQCN IL24 PTPRO PROM2 CROT FAP PPP2R5E SLC12A2 ZNF337 SLC4A10 MUC5B XPNPEP2 FBXO24 ABHD16B ZNF582 MSR1 DST TRIM42 RRM1 PPFIBP2 CDH8 SIGLEC10 PRKX BPTF ZNF559-ZNF177 PRKG2 DNAH9 EGR4 FRMD3 RANBP17 NME4 GLCCI1 INTS11 OR2F2 PCLO BCL2L10 CHD3 EHD3 FANCB NINJ2 LCORL CADM2 FBLN7 ARHGAP30 WEE2 ZBTB24 FER1L6 LRFN5 IGFN1 LVRN USP9Y CDH18 PRLR XIRP2 UNC93B1 EIF4A2 ATP2B4 CCDC50 C5orf15 CHSY3 PLEKHG4B KDM1A PITPNM3 CHD2 SNRNP40 MYO15A NLRP4 OBSCN SELP LYLDT1 ZNF177 TMBIM4 OR11G2 TNPO1 PI15 ADGRB3 PCDH17 KLK8 GJB7 ZBTB39 B3GALT4 PRUNE2 ZNF668 ABCA9 PIK3C3 LRTM3 ZNF497 DLGAP1 COL9A2 ATP13A5 B3GALT5 CD19 PRELP IGSF10 SAMD9 FAM186A POLR2G C1QTNF6 TENM4 OSBPL10 CABLES1 PLD5 ZNF268 MYH3 DENND2A NPRL3 PCDH12 NEB HOXB3 SLC16A13 LMO3 WDR53 USP53 SFN ROCK1 SHISA9 CEP170B PELI2 CYLC1 WFS1 SLITRK4 ZBBX NEFH GUCY2F DKK4 TYK2 ZBTB1 CHRNB1 ACADVL SCN5A KIT NUP62CL OR2A2 UNC5D ADAMTS5 ST14 GAK ACTL7B KIR2DL4 PDIA6 KIAA1549L SLC1A6 ZNF302 GRM3 KRTAP19-3 FRMD4B EIF4G1 PRMT6 LRCH4 WDR49 PODN ECSIT DCANP1 CAGE1 LCE1B CSF1 ZNF429 UNC13C CYP4X1 DOP1B PIAS1 TSLIG3A CDH6 ERRFI1 FAM193A MAGOHB COL6A5 RNF123 CHM ZNF273 DOCK10 TTN GABRR1 EFCAB5 SVEP1 ANK3 DNAH12 NCK1 GEMIN4 HOOK1 EML4 VNN2 ZMIZ2 ZSWIM1 AP4E1 PSKH1 TCF7L2 SIX6 UNC5B FPR2 IRX1 H4C8 DLG5 ZNF677 CD93 LILRB5 PKHD1 KIAA0319L MARCO DRG1 ZNF597 PIWIL2 ZC3H7B MYH2 BAIAP3 CDH23 SPRR2F TENT5A MYO1A FSCN3 MYO3A SYT8
